Paper: PMC8669829
Gene lists read by software from the paper's tables and supplementary files (Rummagene). Names were converted to human gene symbols, whatever the organism studied; row order is not kept.

Column: fgene-12-668516.nxml--Description
Caption: cells, resistant memory T cells, and exhausted T cells, according to the TIMER database (**Table 3**)  Correlation analysis between HSF2 expression and gene markers of different types of T cells using TIMERCorTh1STAT4STAT1IFNGTNFTh2STAT6STAT5AIL13TfhIL21Th17IL17ATregCCR8STAT5BTGFB1Effector T cellFGFBP2FCGR3ANaïve T cellSELLTCF7LEF1Effective memory T cellDUSP4GZMKResident memory T cellITGAECXCR6Exhausted T cellHAVCR2TIGITLAG3PDCD1CXCL13LAYNResting Treg cellIL2RAEffector Treg cellCTLA4TNFRSF9Th1-likeCXCR3BHLHE40CD4General memory T cellIL7RCDH1CHD2VIM
Genes (37): IL7R, IL17A, CXCR6, LAG3, ITGAE, IL2RA, TGFB1, TNFRSF9, CDH1, CHD2, STAT1, IL21, CXCR3, FGFBP2, LAYN, TCF7, HAVCR2, CD4, STAT5B, TNF, STAT4, BHLHE40, CCR8, SELL, CTLA4, FCGR3A, IFNG, STAT6, LEF1, STAT5A, TIGIT, PDCD1, VIM, DUSP4, CXCL13, IL13, GZMK
